Source: Rummagene, which extracts columns of genes from supplementary tables. Genes are given as human symbols even where the study used another organism, and not in the table's order.

Genes (12): ABCC8 ADAM12 CTNND2 DOCK2 FAM124A GALNT13 INSYN2B IRX1 KCNIP1 KCNJ11 PDGFRL ZNF28
Column: v1.xml-Table_2-Gene; v1.xml-Table_4-Gene

Paper: PMC5995331
